Paper: PMC11534971
Source: Rummagene, which extracts columns of genes from supplementary tables. Genes are given as human symbols even where the study used another organism, and not in the table's order.

Column: 11626_2024_Article_957.nxml-Table_3-Gene_ID
Genes (27): GRIN2D OLIG2 GFAP DRD2 ACTB RBFOX3 GABRA4 GABRA5 BDNF CALB1 GRIN1 NCAM1 SST GRIN2A MBP GABRA1 CSPG4 SLC1A2 GRIA1 GALC DRD1 GABRA3 UBE2D2 PVALB GRIA2 GABRA2 TBP
